Paper: PMC10160344
Gene lists read by software from the paper's tables and supplementary files (Rummagene). Names were converted to human gene symbols, whatever the organism studied; row order is not kept.

Column: main.nxml--Unnamed_0
Caption: participants, and the results have been presented in Table 2, Table 3, Table 4, **Table 5**  Heterotrait-Monotrait Ratio (HTMT)CICOEUEWHTIQPCPEPMSASISITTTF
Genes (7): SIT1, NDUFB6, RHOH, SI, PC, PRB1, AQP1
